Paper: PMC5929421 (part 3 of 5)
Source: Rummagene, which extracts columns of genes from supplementary tables. Genes are given as human symbols even where the study used another organism, and not in the table's order.

Column: oncotarget-09-19730-s002.xlsx-BJ-ENSGID
Caption: 909, 1,090, 1,247, and 794 hypoxia-induced differentially expressed genes (hDEGs), respectively (Table 1 and **Supplementary Table 1**)
Genes (874): A1BG, AARD, ABAT, ABCA3, ABHD4, ABI3BP, ABL2, ABTB1, ACAP3, ACAT2, ACKR3, ACSS1, ACSS3, ACTA2, ACTG2, ADAM19, ADAM33, ADAMTS1, ADCY7, ADGRA2, ADGRB2, ADGRF3, ADGRG6, ADGRL4, ADRB2, ADTRP, AGPAT5, AGT, AHRR, AJAP1, AK4, AKR1C1, ALDH1A1, ALDH2, ALDH3B1, ALDH5A1, ALDH7A1, ALDOC, ALG10, ALKBH7, AMPD3, ANGPTL2, ANGPTL4, ANK1, ANKRD1, ANKRD44, ANPEP, APBA1, APCDD1, APOD, APOE, APOL6, ARHGAP22, ARHGAP28, ARHGAP32, ARID5A, ARID5B, ARL10, ARL4C, ARL6IP6, ARMC9, ARNT2, ASAP3, ASCC2, ASNS, ASS1, ATAD2, ATAD5, ATE1, ATF6B, ATOSA, ATP10D, ATP8B1, ATXN1, ATXN7L2, B3GALT2, B3GNT2, B3GNT8, BBC3, BBLN, BCL7A, BEX4, BIRC2, BLM, BMAL2, BMF, BMP4, BMP6, BNC1, BNIP3, BRCA1, BRI3BP, BRINP1, BTBD19, BTBD2, BTG2, BZW1, C12orf57, C17orf107, C18orf54, C1QTNF1, C1QTNF5, C1R, C1RL, C1S, C1orf198, C1orf21, C22orf15, C8orf82, CABCOCO1, CABP1, CACFD1, CASTOR1, CAVIN3, CBS, CCBE1, CCDC102A, CCDC102B, CCDC15, CCL2, CCT6A, CD248, CD274, CD300LG, CDC25A, CDC42EP2, CDC45, CDCA5, CDCP1, CDK15, CDK6, CDKN1C, CDKN2A, CDYL2, CEBPD, CEMIP, CENPQ, CEP128, CEP170, CEP97, CFAP20DC, CFAP300, CGA, CHAC1, CHI3L1, CHMP4C, CHP2, CHRM2, CITED2, CKAP2L, CLCN5, CLDN11, CLEC12B, CLIP3, CLMP, CLSPN, CLUL1, CNN1, CNN2, CNN3, COL15A1, COL8A2, COLEC12, COMP, CORO2B, CPA4, CPED1, CPM, CPZ, CREB1, CREG1, CSDC2, CSF1, CSMD2, CSRP2, CTF1, CTSF, CTSH, CTSK, CXCL1, CXCL3, CXCL8, CXCR5, CXXC5, CYB5A, CYGB, CYP27A1, CYP27C1, CYS1, DAAM2, DACT1, DAPK2, DCBLD2, DCK, DCLK2, DCLRE1C, DCN, DDI2, DDIAS, DDIT3, DDIT4, DDIT4L, DENND6B, DHCR7, DHRS3, DIO2, DIRAS1, DMKN, DMPK, DNAAF8, DNPEP, DOCK4, DPP4, DRC3, DSCC1, DTX4, DUSP4, DUSP7, E2F7, E2F8, ECHDC2, EFEMP1, EFHD1, EFNB2, EFNB3, EGF, EGFL7, EGR1, EGR2, EIF4E2, EIF4ENIF1, ELK3, ENO2, ENPP2, EPB41L1, EPB41L4B, EPGN, EPHB1, EPHX1, ERC1, ERCC6L, ERI1, ERO1A, ERRFI1, ESCO2, ESM1, EVC, EVI2B, EXO1, F10, FAH, FAM107B, FAM180A, FAM20A, FAM43A, FAM89A, FANCA, FANCI, FBLN2, FBXO32, FBXO5, FCRLA, FERMT1, FERRY3, FHL1, FHOD3, FIBIN, FIGNL1, FLNA, FMC1-LUC7L2, FMN1, FMO4, FMOD, FNDC10, FOXC1, FOXL2, FOXL2NB, FOXO1, FOXQ1, FRA10AC1, FRMD3, FRY, FRZB, FST, FTH1, FTL, FUT5, FZD2, FZD7, FZD8, GAA, GABARAPL1, GABBR2, GABRE, GALNT16, GALNT3, GAMT, GAPVD1, GAS1, GAS6, GASK1B, GBP1, GCLC, GCNT4, GCOM1, GDF15, GDF6, GDNF, GDPD5, GINS4, GJA5, GK, GLIS1, GLIS2, GLT8D2, GLYATL2, GMPR, GNA14, GOLGA8A, GPNMB, GPX1, GPX4, GRAMD1B, GREM2, GSTCD, GSTM4, GTF2H5, GTPBP6, GYG2, GYPC, H2AC11, H2AC6, H2AJ, HAS2, HASPIN, HAUS3, HBEGF, HCN2, HDAC4, HDAC5, HDAC9, HEG1, HIGD2A, HIVEP2, HK2, HMCN1, HMG20B, HNMT, HRH1, HSPA8, HSPB1, HSPB3, HSPB6, HTR2B, HTRA1, HTT, IFI35, IFIH1, IFIT1, IFITM1, IFITM2, IFITM3, IFT81, IGF2, IKBKB, IL13RA2, INHBA, INMT, INSYN1, INSYN2B, IRAG1, ISG15, ISOC2, ITGA2, ITGA6, ITPR3, ITPRIP, JAG1, JDP2, JMY, JUND, KCNC4, KCNIP3, KCNJ15, KCNK2, KCNMA1, KCNMB4, KCNN2, KCNQ5, KIAA1549L, KIF26B, KISS1, KLF4, KLF6, KLF9, KLHL24, KNL1, KRT15, KRTAP1-5, KSR1, LACC1, LACTB, LAMC2, LBH, LCP1, LDB2, LDLR, LGALSL, LIAT1, LIMS2, LIPG, LMBRD2, LMCD1, LMNA, LMO7, LMOD1, LNPK, LRP3, LRP4, LRP8, LRRC15, LRRC2, LRRC32, LRRC4, LRRC51, LRRC7, LRRC8C, LRRN4CL, LSP1, LUM, LUZP1, LY6G5C, LYPLA1, LZTS2, LZTS3, MAF, MAMDC2, MAN1A1, MAN1C1, MAN2B1, MAP2, MAP3K12, MAP3K8, MAP6, MAPK13, MAPK8IP1, MARCHF10, MARCHF3, MASP1, MASTL, MCAM, MCM10, MCM8, MDGA1, MDK, MDM2, MEGF6, MEST, MET, METRN, MEX3B, MFAP2, MGARP, MIDN, MKI67, MKNK2, MMP11, MMP15, MMP16, MMP2, MMS22L, MNMIP1, MOXD1, MPLKIP, MREG, MSMO1, MT2A, MTARC2, MTSS2, MTX3, MXD4, MXRA8, MYB, MYL5, MYL6B, MYLK, MYO1D, MYO7B, MYOF, MYOZ1, NBEAL1, NBPF20, NCAPG, NCKAP5, NCKAP5L, NDUFC1, NDUFS6, NEDD4, NFATC2, NFRKB, NINJ1, NIPAL3, NIPAL4, NIPSNAP2, NLRP1, NMNAT2, NNMT, NOG, NOP53, NOTCH2NLA, NPC1, NPR3, NPTX1, NPTXR, NQO1, NR1D1, NR2C2, NR2F1, NR4A1, NR4A3, NREP, NRG1, NRIP1, NRIP3, NSMCE1, NT5E, NUPR1, OAF, OAS2, OBSL1, OLFML2A, OLR1, OPCML, OPN3, ORAI3, ORC6, OSBPL6, OSR2, OXTR, P3H2, PAG1, PALLD, PARP14, PARP8, PARP9, PCDH18, PCDH9, PCDHGA7, PCDHGC5, PCNX3, PCSK4, PCSK5, PDCD4, PDE11A, PDGFRB, PDK1, PDK2, PDK3, PDLIM7, PDZRN3, PELI2, PFKFB4, PGK1, PGM2, PHGDH, PHKA1, PHYHD1, PI4KA, PID1, PIEZO2, PKD1L1, PKIA, PKIG, PKP1, PLA2G12A, PLA2G6, PLAC8, PLAT, PLAUR, PLCXD1, PLCXD2, PLCXD3, PLEK2, PLEKHA4, PLEKHA6, PLOD2, PLPPR4, PLS3, PLXNA2, PLXNB1, PMAIP1, PNKD, PNP, PNPLA2, PNRC1, PODN, PODNL1, PODXL, POLE2, POLH, POLM, POLQ, POLR2A, POM121C, PPARG, PPDPF, PPFIA4, PPFIBP2, PPM1H, PRDX6, PRKAR2B, PRMT5, PROS1, PROSER2, PRR11, PRR5, PRRT3, PRRX2, PRSS12, PRSS3, PRSS35, PRTG, PSAT1, PSD4, PSG1, PSG9, PSMC3IP, PSME1, PTAR1, PTCHD4, PTGDS, PTGES3L-AARSD1, PTGIS, PTGS2, PTK7, PTN, PTPN22, PTPN23, PTPN4, PTPRF, PVR, PXN, RAB3B, RAB3IL1, RAD51, RAD51AP1, RALGAPA2, RAMP1, RANBP17, RAP1GAP2, RASSF2, RASSF8, RBIS, RBL1, RBPMS, RCAN1, RCAN2, RELB, RFPL4B, RGS14, RGS2, RGS20, RGS7BP, RHOBTB1, RHOD, RIPOR2, RNF150, RNF169, RNF182, ROBO2, ROGDI, ROR2, RORA, RPS27L, RRAGB, RREB1, RRM1, RRM2, RTN2, S1PR1, SAMD11, SAMD5, SARM1, SAT1, SATB1, SBF1, SBSPON, SCN9A, SECTM1, SELENOI, SELENOM, SEMA3A, SEMA3D, SEMA7A, SENP1, SERPINB2, SERPINE1, SERPINF1, SERPINH1, SESN2, SEZ6L2, SFRP1, SGTB, SH3BGR, SH3GL2, SHC2, SHCBP1, SHF, SHFL, SHOX2, SHROOM3, SIPA1L2, SIX5, SKA1, SLC12A7, SLC15A3, SLC1A1, SLC20A1, SLC27A1, SLC29A1, SLC35F2, SLC38A5, SLC39A10, SLC43A3, SLC4A3, SLC4A4, SLC6A9, SLC7A11, SLC9A3, SLC9A7, SLCO4A1, SLIT3, SMAD3, SMC1A, SMIM3, SMO, SMURF2, SNCAIP, SNTB1, SNX18, SNX29, SORBS2, SPACA9, SPEG, SPON2, SPRY4, SPSB2, SRGAP1, SRPX, SSR3, SST, ST6GAL1, STEAP1, STEAP1B, STIL, STX1A, STYK1, SUGCT, SULF2, SYNGR1, SYNPO2, SYPL2, SYT14, SYTL2, TACSTD2, TAF1C, TAGLN3, TAP2, TBCK, TBKBP1, TBX15, TCEAL1, TCEAL3, TCEAL4, TCIM, TCN2, TCTN1, TDRP, TECR, TEK, TENM4, TENT5C, TFPI2, TGFA, THBS1, THBS2, TIAL1, TICRR, TIMP1, TIMP3, TKT, TLR3, TM4SF1, TMEM119, TMEM130, TMEM150A, TMEM154, TMEM158, TMEM171, TMEM200A, TMEM245, TMTC1, TNFAIP3, TNFRSF10D, TNFSF18, TNFSF4, TNK1, TNS2, TNS3, TOX, TP53, TP53I11, TPD52, TPD52L1, TPI1, TPK1, TPM2, TRAPPC9, TRDMT1, TRIB3, TRIM22, TRIP13, TRPC6, TSKU, TSLIG3A, TSPAN11, TSPAN13, TSPAN2, TTC39B, TWIST1, TXNIP, UBA6, UBA7, UBASH3B, UBE2L6, UBL4B, UBXN6, UNC5B, UQCRQ, USP37, USP53, VASH1, VASN, VDR, VEPH1, VIT, VSIR, VWA5A, WASF2, WDFY2, WDHD1, WFDC1, WNK4, WNT5A, XAF1, XDH, XYLT1, ZBED11, ZBED3, ZBTB7B, ZDHHC1, ZDHHC21, ZFAND5, ZHX3, ZNF185, ZNF282, ZNF362, ZNF398, ZNF469, ZNF580, ZNF585A, ZNF662, ZSCAN18, ZSWIM4

Column: oncotarget-09-19730-s002.xlsx-BJ-gene
Caption: 909, 1,090, 1,247, and 794 hypoxia-induced differentially expressed genes (hDEGs), respectively (Table 1 and **Supplementary Table 1**)
Genes (885): A1BG, AARD, ABAT, ABCA3, ABHD4, ABI3BP, ABL2, ABTB1, ACAP3, ACAT2, ACKR3, ACSS1, ACSS3, ACTA2, ACTG2, ADAM19, ADAM33, ADAMTS1, ADCY7, ADGRA2, ADGRB2, ADGRF3, ADGRG6, ADGRL4, ADRB2, ADTRP, AGPAT5, AGT, AHRR, AJAP1, AK4, AKR1C1, ALDH1A1, ALDH2, ALDH3B1, ALDH5A1, ALDH7A1, ALDOC, ALG10, ALKBH7, AMPD3, ANGPTL2, ANGPTL4, ANK1, ANKRD1, ANKRD44, ANO4, ANPEP, APBA1, APCDD1, APOD, APOE, APOL6, ARHGAP22, ARHGAP28, ARHGAP32, ARID5A, ARID5B, ARL10, ARL4C, ARL6IP6, ARMC9, ARNT2, ASAP3, ASCC2, ASNS, ASS1, ATAD2, ATAD5, ATE1, ATF6B, ATOSA, ATP10D, ATP8B1, ATXN1, ATXN7L2, B3GALT2, B3GNT2, B3GNT8, BBC3, BBLN, BCL7A, BEX4, BIRC2, BLM, BMAL2, BMF, BMP4, BMP6, BNC1, BNIP3, BRCA1, BRD2, BRI3BP, BRINP1, BTBD19, BTBD2, BTG2, BZW1, C12orf57, C17orf107, C18orf54, C1QTNF1, C1QTNF5, C1R, C1RL, C1S, C1orf198, C1orf21, C22orf15, C8orf82, CABCOCO1, CABP1, CACFD1, CASTOR1, CAVIN3, CBS, CCBE1, CCDC102A, CCDC102B, CCDC15, CCL2, CCT6A, CD248, CD274, CD300LG, CDC25A, CDC42EP2, CDC45, CDCA5, CDCP1, CDK15, CDK6, CDKN1C, CDKN2A, CDYL2, CEBPD, CEMIP, CENPQ, CEP128, CEP170, CEP97, CFAP20DC, CFAP300, CGA, CHAC1, CHI3L1, CHMP4C, CHP2, CHRM2, CITED2, CKAP2L, CLCN5, CLDN11, CLEC12B, CLIP3, CLMP, CLSPN, CLUL1, CNN1, CNN2, CNN3, COL15A1, COL8A2, COLEC12, COMP, CORO2B, CPA4, CPED1, CPM, CPZ, CREB1, CREG1, CSDC2, CSF1, CSMD2, CSRP2, CTF1, CTSF, CTSH, CTSK, CXCL1, CXCL3, CXCL8, CXCR5, CXXC5, CYB5A, CYGB, CYP27A1, CYP27C1, CYS1, DAAM2, DACT1, DAPK2, DCBLD2, DCK, DCLK2, DCLRE1C, DCN, DDAH2, DDI2, DDIAS, DDIT3, DDIT4, DDIT4L, DDR1, DENND6B, DHCR7, DHRS3, DIO2, DIRAS1, DMKN, DMPK, DNAAF8, DNPEP, DOCK4, DPP4, DRC3, DSCC1, DTX4, DUSP4, DUSP7, E2F7, E2F8, ECHDC2, EFEMP1, EFHD1, EFNB2, EFNB3, EGF, EGFL7, EGR1, EGR2, EIF4E2, EIF4ENIF1, ELK3, ENO2, ENPP2, EPB41L1, EPB41L4B, EPGN, EPHB1, EPHX1, ERC1, ERCC6L, ERI1, ERO1A, ERRFI1, ESCO2, ESM1, EVC, EVI2B, EXO1, F10, FAH, FAM107B, FAM180A, FAM20A, FAM43A, FAM89A, FANCA, FANCI, FBLN2, FBXO32, FBXO5, FCRLA, FERMT1, FERRY3, FHL1, FHOD3, FIBIN, FIGNL1, FLNA, FLOT1, FMC1-LUC7L2, FMN1, FMO4, FMOD, FNDC10, FOXC1, FOXL2, FOXL2NB, FOXO1, FOXQ1, FRA10AC1, FRMD3, FRY, FRZB, FST, FTH1, FTL, FUT5, FZD2, FZD7, FZD8, GAA, GABARAPL1, GABBR2, GABRE, GALNT16, GALNT3, GAMT, GAPVD1, GAS1, GAS6, GASK1B, GBP1, GCLC, GCNT4, GCOM1, GDF15, GDF6, GDNF, GDPD5, GINS4, GJA5, GK, GLIS1, GLIS2, GLT8D2, GLYATL2, GMPR, GNA14, GOLGA8A, GPNMB, GPX1, GPX4, GRAMD1B, GREM2, GSTCD, GSTM4, GTF2H5, GTPBP6, GYG2, GYPC, H2AC11, H2AC6, H2AJ, HAS2, HASPIN, HAUS3, HBEGF, HCN2, HDAC4, HDAC5, HDAC9, HEG1, HIGD2A, HIVEP2, HK2, HLA-A, HLA-B, HLA-C, HLA-F, HMCN1, HMG20B, HNMT, HRH1, HSPA8, HSPB1, HSPB3, HSPB6, HTR2B, HTRA1, HTT, IFI35, IFIH1, IFIT1, IFITM1, IFITM2, IFITM3, IFT81, IGF2, IKBKB, IL13RA2, INHBA, INMT, INSYN1, INSYN2B, IRAG1, ISG15, ISOC2, ITGA2, ITGA6, ITPR3, ITPRIP, JAG1, JDP2, JMY, JUND, KCNC4, KCNIP3, KCNJ15, KCNK2, KCNMA1, KCNMB4, KCNN2, KCNQ5, KIAA1549L, KIF26B, KISS1, KLF4, KLF6, KLF9, KLHL24, KNL1, KRT15, KRTAP1-5, KSR1, LACC1, LACTB, LAMC2, LBH, LCP1, LDB2, LDLR, LGALSL, LIAT1, LIMS2, LIPG, LMBRD2, LMCD1, LMNA, LMO7, LMOD1, LNPK, LRP3, LRP4, LRP8, LRRC15, LRRC2, LRRC32, LRRC4, LRRC7, LRRC8C, LRRN4CL, LRTOMT, LSP1, LUM, LUZP1, LY6G5C, LYPLA1, LZTS2, LZTS3, MAF, MAMDC2, MAN1A1, MAN1C1, MAN2B1, MAP2, MAP3K12, MAP3K8, MAP6, MAPK13, MAPK8IP1, MASP1, MASTL, MCAM, MCM10, MCM8, MDGA1, MDK, MDM2, MEGF6, MEST, MET, METRN, MEX3B, MFAP2, MGARP, MICA, MIDN, MKI67, MKNK2, MMP11, MMP15, MMP16, MMP2, MMS22L, MNMIP1, MOXD1, MPLKIP, MREG, MSANTD3-TMEFF1, MSMO1, MT2A, MTSS2, MTX3, MXD4, MXRA8, MYB, MYL5, MYL6B, MYLK, MYO1D, MYO7B, MYOF, MYOZ1, NBEAL1, NBPF20, NCAPG, NCKAP5, NCKAP5L, NDUFC1, NDUFS6, NEDD4, NFATC2, NFRKB, NINJ1, NIPAL3, NIPAL4, NIPSNAP2, NLRP1, NMNAT2, NNMT, NOG, NOP53, NPC1, NPR3, NPTX1, NPTXR, NQO1, NR1D1, NR2C2, NR2F1, NR4A1, NR4A3, NREP, NRG1, NRIP1, NRIP3, NSMCE1, NT5E, NUPR1, OAF, OAS2, OBSL1, OLFML2A, OLR1, OPCML, OPN3, ORAI3, ORC6, OSBPL6, OSR2, OXTR, P3H2, PAG1, PALLD, PARP14, PARP8, PARP9, PCDH18, PCDH9, PCDHGA7, PCDHGC5, PCNX3, PCSK4, PCSK5, PDCD4, PDE11A, PDGFRB, PDK1, PDK2, PDK3, PDLIM7, PDZRN3, PELI2, PFKFB4, PGBD3, PGK1, PGM2, PHGDH, PHKA1, PHYHD1, PI4KA, PID1, PIEZO2, PKD1L1, PKIA, PKIG, PKP1, PLA2G12A, PLA2G6, PLAC8, PLAT, PLAUR, PLCXD1, PLCXD2, PLCXD3, PLEK2, PLEKHA4, PLEKHA6, PLOD2, PLPPR4, PLS3, PLXNA2, PLXNB1, PMAIP1, PNKD, PNP, PNPLA2, PNRC1, PODN, PODNL1, PODXL, POLE2, POLH, POLM, POLQ, POLR2A, POM121C, PPARG, PPDPF, PPFIA4, PPFIBP2, PPM1H, PRDX6, PRKAR2B, PRMT5, PROS1, PROSER2, PRR11, PRR5, PRRT3, PRRX2, PRSS12, PRSS3, PRSS35, PRTG, PSAT1, PSD4, PSG1, PSG9, PSMB8, PSMC3IP, PSME1, PTAR1, PTCHD4, PTGDS, PTGES3L-AARSD1, PTGIS, PTGS2, PTK7, PTN, PTPN22, PTPN23, PTPN4, PTPRF, PVR, PXN, RAB3B, RAB3IL1, RAD51, RAD51AP1, RALGAPA2, RAMP1, RANBP17, RAP1GAP2, RASSF2, RASSF8, RBIS, RBL1, RBPMS, RCAN1, RCAN2, RELB, RFPL4B, RGS14, RGS2, RGS20, RGS7BP, RHOBTB1, RHOD, RIPOR2, RNF150, RNF169, RNF182, ROBO2, ROGDI, ROR2, RORA, RPS27L, RRAGB, RREB1, RRM1, RRM2, RTN2, S1PR1, SAMD11, SAMD5, SARM1, SAT1, SATB1, SBF1, SBSPON, SCN9A, SECTM1, SELENOI, SEMA3A, SEMA3D, SEMA7A, SENP1, SERPINB2, SERPINE1, SERPINF1, SERPINH1, SESN2, SEZ6L2, SFRP1, SGTB, SH3BGR, SH3GL2, SHC2, SHCBP1, SHF, SHFL, SHOX2, SHROOM3, SIPA1L2, SIX5, SKA1, SLC12A7, SLC15A3, SLC1A1, SLC20A1, SLC27A1, SLC29A1, SLC35F2, SLC38A5, SLC39A10, SLC43A3, SLC4A3, SLC4A4, SLC6A9, SLC7A11, SLC9A3, SLC9A7, SLCO4A1, SLIT3, SMAD3, SMC1A, SMIM3, SMO, SMURF2, SNCAIP, SNTB1, SNX18, SNX29, SORBS2, SPACA9, SPEG, SPON2, SPRY4, SPSB2, SRGAP1, SRPX, SSR3, SST, ST6GAL1, STEAP1, STEAP1B, STIL, STX1A, STYK1, SUGCT, SULF2, SYNGR1, SYNPO2, SYPL2, SYT14, SYTL2, TACSTD2, TAF1C, TAGLN3, TAP2, TBCK, TBKBP1, TBX15, TCEAL1, TCEAL3, TCEAL4, TCF19, TCIM, TCN2, TCTN1, TDRP, TECR, TEK, TENM4, TENT5C, TFPI2, TGFA, THBS1, THBS2, TIAL1, TICRR, TIMP1, TIMP3, TKT, TLR3, TM4SF1, TMEM119, TMEM130, TMEM150A, TMEM154, TMEM158, TMEM171, TMEM200A, TMEM245, TMTC1, TNFAIP3, TNFRSF10D, TNFSF18, TNFSF4, TNK1, TNS2, TNS3, TOX, TP53, TP53I11, TPD52, TPD52L1, TPI1, TPK1, TPM2, TRAPPC9, TRDMT1, TRIB3, TRIM22, TRIP13, TRPC6, TSKU, TSLIG3A, TSPAN11, TSPAN13, TSPAN2, TTC39B, TWIST1, TXNIP, UBA6, UBA7, UBASH3B, UBE2L6, UBL4B, UBXN6, UNC5B, UQCRQ, USP37, USP53, VARS1, VASH1, VASN, VDR, VEPH1, VIT, VSIR, VWA5A, WASF2, WDFY2, WDHD1, WFDC1, WNK4, WNT5A, XAF1, XDH, XYLT1, ZBED11, ZBED3, ZBTB7B, ZDHHC1, ZDHHC21, ZFAND5, ZHX3, ZNF185, ZNF282, ZNF362, ZNF398, ZNF469, ZNF580, ZNF585A, ZNF66, ZNF662, ZSCAN18, ZSWIM4

Column: oncotarget-09-19730-s002.xlsx-BJ_hTERT-ENSGID
Caption: 909, 1,090, 1,247, and 794 hypoxia-induced differentially expressed genes (hDEGs), respectively (Table 1 and **Supplementary Table 1**)
Genes (1035): A2M, A4GALT, ABAT, ABCA1, ABCA3, ABCC9, ABHD4, ABHD8, ABI3BP, ACE, ACKR3, ACKR4, ACOT1, ACP3, ACP5, ACTC1, ADAM19, ADAMTS1, ADAMTS14, ADAMTS6, ADAMTS7, ADGRA2, ADGRB2, ADGRG6, ADH1B, ADORA2A, ADORA2B, AGAP5, AGBL3, AGTR1, AGTRAP, AHRR, AK4, AKR1B1, AKR1C1, AKR1C3, ALDH1A2, ALDH1L1, ALDH2, ALPL, ALYREF, AMDHD2, AMPD3, ANGPTL2, ANK2, ANKDD1A, ANKRD1, ANKRD29, ANLN, AOPEP, AOX1, AP5Z1, APBA2, APCDD1, APLP1, APOBEC3G, APOD, APOE, AREG, ARFGEF2, ARHGAP44, ARHGDIA, ARID5A, ARL4C, ARL4D, ARLN, ARMC9, ARRB1, ARRDC2, ARSA, ARSG, ART5, ARVCF, ASIC1, ASPHD2, ASPM, ASPN, ASS1, ATG2A, ATOH8, ATP9A, AURKA, AXIN2, AZIN2, B3GAT3, B3GNT7, BAALC, BAHCC1, BATF2, BBC3, BBLN, BCHE, BCL2A1, BDKRB2, BDNF, BEST1, BEX2, BEX4, BFSP1, BID, BIN1, BIRC3, BLM, BLVRB, BMF, BMP2, BNIP3, BORCS6, BRINP3, BRWD3, BST2, BTBD2, BTG2, C10orf105, C12orf57, C1QTNF1, C1R, C1RL, C1S, C3, C3AR1, C5orf46, C5orf63, CA9, CABLES1, CACFD1, CADM4, CARD19, CASP1, CBARP, CBLN3, CBX4, CBX5, CCDC102B, CCDC106, CCDC138, CCDC68, CCDC69, CCDC74A, CCDC81, CCDC85A, CCL11, CCL2, CCL20, CCL5, CCL7, CCN4, CCNE2, CCT6B, CD101, CD109, CD14, CD34, CD36, CD68, CD82, CD9, CDC42EP2, CDCA7, CDH1, CDIN1, CDK15, CDK18, CDX1, CEBPB, CEP152, CEP83, CERS4, CGA, CGNL1, CH25H, CHAC1, CHAC2, CHML, CHMP4C, CHPF, CHST2, CIMAP3, CLCN5, CLCN7, CLDN1, CLDN11, CLIC2, CLIP2, CLSPN, CLU, CMKLR1, CNN1, CNNM2, CNTRL, COL11A1, COL14A1, COL15A1, COL17A1, COL21A1, COL5A3, COL6A1, COL6A2, COLEC12, CORIN, CORO1B, COXFA4L2, CPLANE1, CPS1, CPZ, CREB5, CRYM, CSF1, CSF2, CSF3, CST3, CTHRC1, CTNS, CTPS1, CTSA, CTSB, CTSD, CTSF, CTSH, CTSK, CTSL, CTSS, CXCL1, CXCL10, CXCL11, CXCL16, CXCL2, CXCL3, CXCL5, CXCL6, CXCL8, CXCR5, CYBA, CYGB, CYP19A1, CYP27A1, CYS1, CYSTM1, DAAM2, DACT1, DAZL, DBR1, DCN, DDIT4, DENND3, DEPDC1B, DEPP1, DGKI, DGKQ, DHCR7, DHODH, DHRS7, DHX58, DIAPH3, DLL4, DMRTA1, DNAAF19, DNAH1, DNAH11, DNER, DOK3, DPP4, DPP7, DPT, DRC10, DROSHA, DSCC1, DSEL, DTNA, DTX4, DUS3L, DYNLT5, E2F8, EBF4, EDEM2, EDN1, EEIG1, EEPD1, EFNB3, EGFL6, EGFL7, ELF3, ELL2, EME1, ENPP2, EPAS1, EPHA4, EPHX1, ERCC6L, ERRFI1, ESM1, ESRRA, ETHE1, ETS2, ETV7, EVA1B, EVI2B, EXTL1, EYA4, EZR, F10, F3, FABP3, FADS1, FADS2, FAIM2, FAM111B, FAM117A, FAM167B, FAM171A1, FAM174B, FAM20A, FAM43A, FAM43B, FANCB, FASN, FBLN2, FBN1, FBXL15, FBXO10, FBXO32, FCGRT, FDXR, FERRY3, FEZ1, FFAR2, FGF1, FIGNL1, FILIP1, FKBP8, FLNB, FLRT3, FLYWCH1, FMN2, FMOD, FN1, FNDC10, FNDC4, FOXE1, FOXO1, FOXO4, FOXP2, FOXQ1, FRAT1, FRAT2, FRMD3, FRMPD4, FTH1, FTL, FUBP1, FYN, G6PD, GAA, GABBR2, GABRP, GALNT14, GALNT3, GAS2L1, GBA1, GBP4, GCAT, GCH1, GCNT3, GDF15, GDF5, GEM, GEN1, GFOD1, GIMAP2, GINS2, GJA3, GJA5, GLI1, GLIS1, GLIS2, GLIS3, GLMP, GMPR, GNAO1, GNPTG, GPCPD1, GPM6B, GPNMB, GPR3, GPRC5A, GPRC5B, GREM2, GRIN2A, GRN, GSR, GSTCD, GSTM3, GSTP1, GTF2I, GTF2IRD2, GYPC, H1-10, HAPLN3, HAS2, HAS3, HCN2, HDAC5, HDAC9, HDHD3, HELZ2, HEPACAM, HERC5, HES1, HEXA, HEXB, HHEX, HHIP, HHLA1, HIP1R, HIVEP3, HMGCS1, HMMR, HPCAL1, HPS1, HS1BP3, HSD11B1, HSD11B1L, HSD17B1, HSD17B14, HSD17B2, HSD3B7, HSPB3, HTRA1, ICAM1, ID1, ID2, ID3, ID4, IDUA, IFI30, IFI35, IFI44L, IFI6, IFITM1, IFITM3, IFNE, IGF2, IGFBP2, IGFBP3, IKBKE, IL13RA2, IL15RA, IL17D, IL18R1, IL19, IL1A, IL1B, IL1RN, IL24, IL27RA, IL32, IL34, IL4I1, IL6, IL7R, INHBA, INHBB, INHBE, INSIG1, INSYN2B, INTS6L, INTU, IRAK1, IRAK2, IRF7, IRX5, ISG15, ISG20, ISL1, ISM1, ITGA6, ITGB2, ITPKB, JAM2, JUNB, JUND, JUP, KATNAL1, KCNIP3, KCNJ2, KCNJ8, KCNMB2, KCNN4, KCNQ5, KCTD16, KDM6B, KDM7A, KHK, KIAA0040, KIAA0930, KIAA1217, KIAA1958, KIF15, KIF18A, KIF23, KIF26B, KISS1, KIT, KLF12, KLF15, KLF2, KLF4, KLF9, KLHL24, KLHL38, KLHL5, KLK4, KNL1, KREMEN1, KRT16, KRT18, KRT33B, KRT34, KRT80, KRT81, KSR1, KYAT1, KYNU, LACC1, LAMA1, LAMA5, LCOR, LDAF1, LDHA, LGALS3, LGALS3BP, LIAT1, LIF, LIMCH1, LIN7A, LMNB1, LMNB2, LMO4, LNPK, LOXL2, LRIG3, LRP3, LRP4, LRRC17, LRRC20, LRRN4CL, LTBP4, LUM, LURAP1L, LY6E, LY6K, LY96, LYPD3, LYST, LZTS2, LZTS3, MACIR, MALL, MAMDC2, MAN1A1, MAN1C1, MAN2B1, MAP2K6, MAP3K5, MAP3K8, MARCHF9, MATN3, MBOAT1, MCM10, MCTP1, MDGA1, MED13, MET, METRN, MFAP4, MFAP5, MFHAS1, MFSD2A, MGAM, MIS18BP1, MKI67, MMAB, MME, MMP1, MMP11, MMP14, MMP17, MMP2, MMP3, MMP7, MN1, MPG, MPP4, MPST, MROH1, MRPL34, MSC, MSR1, MST1, MSX2, MTHFR, MTSS1, MTSS2, MVD, MX1, MX2, MXD4, MYB, MYCBP, MYLIP, MYO1D, MYOCD, MYPN, MYZAP, NAGLU, NAMPT, NCOA7, NDRG2, NECTIN3, NEDD1, NEGR1, NEIL3, NEK7, NEU1, NFIL3, NFKB2, NFKBIA, NFKBID, NFKBIE, NFKBIZ, NINJ1, NLN, NLRP10, NME3, NOL9, NOP16, NPC1, NPC2, NPIPA9, NPR3, NR1H2, NR4A3, NRIP1, NRROS, NRXN3, NSMF, NT5C1B, NUCB1, NUF2, NUPR1, NXPH4, OAF, OAS1, OAS2, OASL, OCEL1, OLFM2, OLFML2A, OLFML3, ORAI3, OXTR, P2RX4, P2RX7, PAG1, PAMR1, PARPBP, PATL2, PBXIP1, PCDHGC3, PCOLCE2, PCSK6, PCYT2, PDE11A, PDE1C, PDE4D, PDGFRA, PDK1, PDK3, PDLIM5, PDZRN3, PEG10, PELI2, PFAS, PGA3, PGA4, PGGHG, PHLDA3, PHLDB3, PHYH, PI3, PIANP, PIGZ, PIK3IP1, PIM3, PIP4K2A, PITPNC1, PITPNM2, PITX1, PKIG, PLA2G12A, PLA2G4A, PLA2G4C, PLA2R1, PLAAT4, PLAC8, PLB1, PLBD2, PLCE1, PLD1, PLEKHA4, PLEKHF1, PLEKHM2, PLK4, PLOD2, PLPBP, PLPP4, PLXDC1, PLXNC1, PMP22, PNN, PNPLA2, PNRC1, PODN, PODXL, POLE2, POLQ, POLR1G, POLR2A, POR, POU2F2, POU6F1, PPARG, PPARGC1A, PPIL6, PPL, PPP1R12C, PPP1R16A, PPP4R4, PRDM6, PREX1, PRICKLE1, PROCR, PRR5, PRSS35, PRXL2A, PSEN2, PSG1, PSG2, PSG4, PSG5, PSG6, PSG9, PTCH2, PTCHD4, PTGES, PTPRF, PTPRH, PTPRQ, PTPRU, PTX3, PWWP2B, QPCT, QPCTL, QPRT, RAB29, RAB31, RAB33A, RAB3B, RAB3IL1, RAB43, RAB9A, RABAC1, RAD18, RAD51, RAET1G, RAPGEF4, RARRES2, RASD1, RASSF3, RCAN2, RDH10, RELB, REN, REPIN1, RETREG1, RGCC, RGMB, RGS16, RGS18, RGS3, RGS9, RHBDD2, RHOB, RHOV, RIGI, RILPL2, RIPOR2, RIPOR3, RITA1, RNASEK, RNF150, RNF157, RNPEPL1, ROR1, ROR2, RRAS, RRM2, RSAD2, RSPO3, RTN4RL2, RTTN, RXRA, S100A3, S1PR1, S1PR2, SAMD14, SASS6, SAT1, SATB1, SAXO2, SBF1, SBSN, SCD, SCGB3A2, SCN1B, SCN3A, SCN9A, SCPEP1, SCUBE3, SDC3, SDCBP, SECTM1, SELENOM, SELENOO, SEMA3A, SEMA6D, SENP7, SEPTIN1, SERINC2, SERPINB7, SERPINE1, SERPINE2, SERPINF1, SESN2, SEZ6L2, SGO2, SH2B3, SH3PXD2B, SH3RF3, SHC2, SHISAL1, SIK3, SIPA1L3, SIX2, SKA3, SKP2, SLC11A2, SLC12A7, SLC15A3, SLC16A6, SLC25A16, SLC25A23, SLC25A6, SLC2A12, SLC2A6, SLC38A4, SLC38A6, SLC39A10, SLC39A14, SLC39A8, SLC40A1, SLC46A3, SLC4A4, SLC67A1, SLC6A15, SLC7A7, SLC7A8, SLC8A1, SLC8B1, SLC9A9, SLIT3, SLX1A, SMAD1, SMAD9, SMIM29, SMO, SMOX, SMPD2, SNCA, SNED1, SNN, SNTB1, SNX8, SOCS1, SOD3, SORCS1, SOX4, SPATA13, SPATA2L, SPATA6, SPDL1, SPOCD1, SPON2, SPRY1, SQSTM1, SREBF1, SRGAP1, SRGN, SRSF7, SSTR1, ST6GALNAC6, STAT4, STAT5A, STC1, STC2, STK32B, STMN1, STYK1, SYNGR1, SYNPO2L, SYT14, SYT16, SYT7, TAFA2, TAFA3, TAMALIN, TAP1, TAPBPL, TBC1D17, TBC1D8, TCF7, TCN2, TECR, TENT5C, TESK2, TFPI2, TGFB3, TGFBI, THAP10, THEMIS2, THUMPD1, TIMP1, TIPIN, TLCD2, TLE1, TLR6, TM7SF2, TMEFF2, TMEM102, TMEM106A, TMEM119, TMEM130, TMEM132A, TMEM150A, TMEM170B, TMEM171, TMEM205, TMEM255B, TMEM26, TMEM40, TMEM47, TMEM53, TMOD1, TMSB4X, TMT1A, TMTC1, TNFAIP2, TNFAIP3, TNFAIP6, TNFRSF19, TNFRSF1B, TNFSF13B, TNFSF18, TNFSF9, TNS3, TOLLIP, TOM1, TP53INP1, TPCN1, TPD52, TPI1, TPP1, TPST1, TPST2, TRA2A, TRAF1, TRAPPC6A, TREM1, TRIB3, TRIM36, TRIM47, TRIP13, TRMT11, TRPV2, TSC22D1, TSC22D4, TSKU, TSPO, TWIST2, UAP1L1, UBALD2, UBL4B, UBTD1, UNC5B, UST, VAMP1, VASN, VAT1, VGLL4, VIT, VPS37C, VSTM4, WASF2, WDR81, WIPI1, WNT7B, XDH, YPEL2, ZBTB46, ZC3H12A, ZC3H12C, ZC3HAV1L, ZDHHC1, ZDHHC23, ZFTRAF1, ZHX2, ZNF219, ZNF446, ZNF469, ZNF521, ZNF608, ZP4, ZSCAN2, ZSCAN23, ZSWIM4

Column: oncotarget-09-19730-s002.xlsx-BJ_hTERT-gene
Caption: 909, 1,090, 1,247, and 794 hypoxia-induced differentially expressed genes (hDEGs), respectively (Table 1 and **Supplementary Table 1**)
Genes (1050): A2M, A4GALT, ABAT, ABCA1, ABCA3, ABCC9, ABHD4, ABHD8, ABI3BP, ACE, ACKR3, ACKR4, ACOT1, ACP3, ACP5, ACTC1, ADAM19, ADAMTS1, ADAMTS14, ADAMTS6, ADAMTS7, ADGRA2, ADGRB2, ADGRG6, ADH1B, ADORA2A, ADORA2B, AGAP5, AGBL3, AGTR1, AGTRAP, AHRR, AK4, AKR1B1, AKR1C1, AKR1C3, ALDH1A2, ALDH1L1, ALDH2, ALPL, ALYREF, AMDHD2, AMPD3, ANGPTL2, ANK2, ANKDD1A, ANKRD1, ANKRD29, ANLN, AOPEP, AOX1, AP5Z1, APBA2, APCDD1, APLP1, APOBEC3G, APOD, APOE, AREG, ARFGEF2, ARHGAP44, ARHGDIA, ARID5A, ARL4C, ARL4D, ARLN, ARMC9, ARRB1, ARRDC2, ARSA, ARSG, ART5, ARVCF, ASIC1, ASPHD2, ASPM, ASPN, ASS1, ATG2A, ATOH8, ATP9A, AURKA, AXIN2, AZIN2, B3GAT3, B3GNT7, BAALC, BAHCC1, BATF2, BBC3, BBLN, BCHE, BCL2A1, BDKRB2, BDNF, BEST1, BEX2, BEX4, BFSP1, BID, BIN1, BIRC3, BLM, BLVRB, BMF, BMP2, BNIP3, BORCS6, BRD2, BRINP3, BRWD3, BST2, BTBD2, BTG2, C10orf105, C12orf57, C1QTNF1, C1R, C1RL, C1S, C3, C3AR1, C5orf46, C5orf63, CA9, CABLES1, CACFD1, CADM4, CARD19, CASP1, CBARP, CBLN3, CBX4, CBX5, CCDC102B, CCDC106, CCDC138, CCDC68, CCDC69, CCDC74A, CCDC81, CCDC85A, CCL11, CCL2, CCL20, CCL5, CCL7, CCN4, CCNE2, CCT6B, CD101, CD109, CD14, CD34, CD36, CD68, CD82, CD9, CDC42EP2, CDCA7, CDH1, CDIN1, CDK15, CDK18, CDX1, CEBPB, CEP152, CEP83, CERS4, CFB, CGA, CGNL1, CH25H, CHAC1, CHAC2, CHML, CHMP4C, CHPF, CHST2, CIMAP3, CLCN5, CLCN7, CLDN1, CLDN11, CLIC2, CLIP2, CLSPN, CLU, CMKLR1, CNN1, CNNM2, CNTRL, COL11A1, COL14A1, COL15A1, COL17A1, COL21A1, COL5A3, COL6A1, COL6A2, COLEC12, CORIN, CORO1B, COXFA4L2, CPLANE1, CPS1, CPZ, CREB5, CRYM, CSF1, CSF2, CSF3, CST3, CTHRC1, CTNS, CTPS1, CTSA, CTSB, CTSD, CTSF, CTSH, CTSK, CTSL, CTSS, CXCL1, CXCL10, CXCL11, CXCL16, CXCL2, CXCL3, CXCL5, CXCL6, CXCL8, CXCR5, CYBA, CYGB, CYP19A1, CYP27A1, CYS1, CYSTM1, DAAM2, DACT1, DAZL, DBR1, DCN, DDIT4, DDR1, DENND3, DEPDC1B, DEPP1, DGKI, DGKQ, DHCR7, DHODH, DHRS7, DHX58, DIAPH3, DLL4, DMRTA1, DNAAF19, DNAH1, DNAH11, DNER, DOK3, DPP4, DPP7, DPT, DRC10, DROSHA, DSCC1, DSEL, DTNA, DTX4, DUS3L, DYNLT5, E2F8, EBF4, EDEM2, EDN1, EEIG1, EEPD1, EFNB3, EGFL6, EGFL7, ELF3, ELL2, EME1, ENPP2, EPAS1, EPHA4, EPHX1, ERCC6L, ERRFI1, ESM1, ESRRA, ETHE1, ETS2, ETV7, EVA1B, EVI2B, EXTL1, EYA4, EZR, F10, F3, FABP3, FADS1, FADS2, FAIM2, FAM111B, FAM117A, FAM167B, FAM171A1, FAM174B, FAM20A, FAM43A, FAM43B, FANCB, FASN, FBLN2, FBN1, FBXL15, FBXO10, FBXO32, FCGRT, FDXR, FERRY3, FEZ1, FFAR2, FGF1, FIGNL1, FILIP1, FKBP8, FLNB, FLOT1, FLRT3, FLYWCH1, FMN2, FMOD, FN1, FNDC10, FNDC4, FOXE1, FOXO1, FOXO4, FOXP2, FOXQ1, FRAT1, FRAT2, FRMD3, FRMPD4, FTH1, FTL, FUBP1, FYN, G6PD, GAA, GABBR2, GABRP, GALNT14, GALNT3, GAS2L1, GBA1, GBP4, GCAT, GCH1, GCNT3, GDF15, GDF5, GEM, GEN1, GFOD1, GIMAP2, GINS2, GJA3, GJA5, GLI1, GLIS1, GLIS2, GLIS3, GLMP, GMPR, GNAO1, GNL1, GNPTG, GPCPD1, GPM6B, GPNMB, GPR3, GPRC5A, GPRC5B, GREM2, GRIN2A, GRN, GSR, GSTCD, GSTM3, GSTP1, GTF2I, GTF2IRD2, GYPC, H1-10, H2AC18, HAPLN3, HAS2, HAS3, HCN2, HDAC5, HDAC9, HDHD3, HELZ2, HEPACAM, HERC5, HES1, HEXA, HEXB, HHEX, HHIP, HHLA1, HIP1R, HIVEP3, HLA-A, HLA-B, HLA-C, HLA-E, HLA-F, HMGCS1, HMMR, HOMEZ, HPCAL1, HPS1, HS1BP3, HSD11B1, HSD11B1L, HSD17B1, HSD17B14, HSD17B2, HSD3B7, HSPB3, HTRA1, ICAM1, ID1, ID2, ID3, ID4, IDUA, IER3, IFI30, IFI35, IFI44L, IFI6, IFITM1, IFITM3, IFNE, IGF2, IGFBP2, IGFBP3, IKBKE, IL13RA2, IL15RA, IL17D, IL18R1, IL19, IL1A, IL1B, IL1RN, IL24, IL27RA, IL32, IL34, IL4I1, IL6, IL7R, INHBA, INHBB, INHBE, INSIG1, INSYN2B, INTS6L, INTU, IRAK1, IRAK2, IRF7, IRX5, ISG15, ISG20, ISL1, ISM1, ITGA6, ITGB2, ITPKB, JAM2, JUNB, JUND, JUP, KATNAL1, KCNIP3, KCNJ2, KCNJ8, KCNMB2, KCNN4, KCNQ5, KCTD16, KDM6B, KDM7A, KHK, KIAA0040, KIAA0930, KIAA1217, KIAA1958, KIF15, KIF18A, KIF23, KIF26B, KISS1, KIT, KLF12, KLF15, KLF2, KLF4, KLF9, KLHL24, KLHL38, KLHL5, KLK4, KNL1, KREMEN1, KRT16, KRT18, KRT33B, KRT34, KRT80, KRT81, KRTAP2-3, KSR1, KYAT1, KYNU, LACC1, LAMA1, LAMA5, LCOR, LDAF1, LDHA, LGALS3, LGALS3BP, LIAT1, LIF, LIMCH1, LIN7A, LMNB1, LMNB2, LMO4, LNPK, LOXL2, LRIG3, LRP3, LRP4, LRRC17, LRRC20, LRRN4CL, LTBP4, LUM, LURAP1L, LY6E, LY6K, LY96, LYPD3, LYST, LZTS2, LZTS3, MACIR, MALL, MAMDC2, MAN1A1, MAN1C1, MAN2B1, MAP2K6, MAP3K5, MAP3K8, MATN3, MBOAT1, MCM10, MCTP1, MDGA1, MED13, MET, METRN, MFAP4, MFAP5, MFHAS1, MFSD2A, MGAM, MIS18BP1, MKI67, MMAB, MME, MMP1, MMP11, MMP14, MMP17, MMP2, MMP3, MMP7, MN1, MPG, MPP4, MPST, MROH1, MRPL34, MSC, MSR1, MST1, MSX2, MTHFR, MTSS1, MTSS2, MVD, MX1, MX2, MXD4, MYB, MYCBP, MYLIP, MYO1D, MYOCD, MYPN, MYZAP, NAGLU, NAMPT, NBL1, NCOA7, NDRG2, NECTIN3, NEDD1, NEGR1, NEIL3, NEK7, NEU1, NFIL3, NFKB2, NFKBIA, NFKBID, NFKBIE, NFKBIZ, NINJ1, NLN, NLRP10, NME3, NOL9, NOP16, NPC1, NPC2, NPR3, NR1H2, NR4A3, NRIP1, NRROS, NRXN3, NSMF, NT5C1B, NUCB1, NUF2, NUPR1, NXPH4, OAF, OAS1, OAS2, OASL, OCEL1, OLFM2, OLFML2A, OLFML3, ORAI3, OXTR, P2RX4, P2RX7, PAG1, PAMR1, PARPBP, PATL2, PBXIP1, PCDHGC3, PCOLCE2, PCSK6, PCYT2, PDE11A, PDE1C, PDE4D, PDGFRA, PDK1, PDK3, PDLIM5, PDZRN3, PEG10, PELI2, PFAS, PGA3, PGA4, PGGHG, PHLDA3, PHLDB3, PHYH, PI3, PIANP, PIGZ, PIK3IP1, PIM3, PIP4K2A, PITPNC1, PITPNM2, PITX1, PKIG, PLA2G12A, PLA2G4A, PLA2G4C, PLA2R1, PLAAT4, PLAC8, PLB1, PLBD2, PLCE1, PLD1, PLEKHA4, PLEKHF1, PLEKHM2, PLK4, PLOD2, PLPBP, PLPP4, PLXDC1, PLXNC1, PMP22, PNN, PNPLA2, PNRC1, PODN, PODXL, POLE2, POLQ, POLR1G, POLR2A, POR, POU2F2, POU6F1, PPARG, PPARGC1A, PPIL6, PPL, PPP1R12C, PPP1R16A, PPP1R18, PPP4R4, PRDM6, PREX1, PRICKLE1, PROCR, PRR5, PRSS35, PRXL2A, PSEN2, PSG1, PSG2, PSG4, PSG5, PSG6, PSG9, PTCH2, PTCHD4, PTGES, PTPRF, PTPRH, PTPRQ, PTPRU, PTX3, PWWP2B, QPCT, QPCTL, QPRT, RAB29, RAB31, RAB33A, RAB3B, RAB3IL1, RAB43, RAB9A, RABAC1, RAD18, RAD51, RAET1G, RAPGEF4, RARRES2, RASD1, RASSF3, RCAN2, RDH10, RELB, REN, REPIN1, RETREG1, RGCC, RGMB, RGS16, RGS18, RGS3, RGS9, RHBDD2, RHOB, RHOV, RIGI, RILPL2, RIPOR2, RIPOR3, RITA1, RNASEK, RNF150, RNF157, RNPEPL1, ROR1, ROR2, RRAS, RRM2, RSAD2, RSPO3, RTN4RL2, RTTN, RXRA, S100A3, S1PR1, S1PR2, SAMD14, SASS6, SAT1, SATB1, SAXO2, SBF1, SBSN, SCD, SCGB3A2, SCHIP1, SCN1B, SCN3A, SCN9A, SCPEP1, SCUBE3, SDC3, SDCBP, SECTM1, SEMA3A, SEMA6D, SENP7, SERINC2, SERPINB7, SERPINE1, SERPINE2, SERPINF1, SESN2, SEZ6L2, SGO2, SH2B3, SH3PXD2B, SH3RF3, SHC2, SHISAL1, SIK3, SIPA1L3, SIX2, SKA3, SKP2, SLC11A2, SLC12A7, SLC15A3, SLC16A6, SLC25A16, SLC25A23, SLC25A6, SLC2A12, SLC2A6, SLC38A4, SLC38A6, SLC39A10, SLC39A14, SLC39A8, SLC40A1, SLC46A3, SLC4A4, SLC67A1, SLC6A15, SLC7A7, SLC7A8, SLC8A1, SLC8B1, SLC9A9, SLIT3, SLX1A, SMAD1, SMAD9, SMIM29, SMO, SMOX, SMPD2, SNCA, SNED1, SNN, SNTB1, SNX8, SOCS1, SOD2, SOD3, SORCS1, SOX4, SPATA13, SPATA2L, SPATA6, SPDL1, SPOCD1, SPON2, SPRY1, SQSTM1, SREBF1, SRGAP1, SRGN, SRSF7, SSTR1, ST6GALNAC6, STAT4, STAT5A, STC1, STC2, STK32B, STMN1, STYK1, SYNGR1, SYNPO2L, SYT14, SYT16, SYT7, TAFA2, TAFA3, TAMALIN, TAP1, TAPBPL, TBC1D17, TBC1D8, TCF19, TCF7, TCN2, TECR, TENT5C, TESK2, TFPI2, TGFB3, TGFBI, THAP10, THEMIS2, THUMPD1, TIMP1, TIPIN, TLCD2, TLE1, TLR6, TM7SF2, TMEFF2, TMEM102, TMEM106A, TMEM119, TMEM130, TMEM132A, TMEM150A, TMEM170B, TMEM171, TMEM205, TMEM255B, TMEM26, TMEM40, TMEM47, TMEM53, TMOD1, TMSB4X, TMT1A, TMTC1, TNFAIP2, TNFAIP3, TNFAIP6, TNFRSF19, TNFRSF1B, TNFSF13B, TNFSF18, TNFSF9, TNS3, TOLLIP, TOM1, TP53INP1, TPCN1, TPD52, TPI1, TPP1, TPST1, TPST2, TRA2A, TRAF1, TRAPPC6A, TREM1, TRIB3, TRIM36, TRIM47, TRIP13, TRMT11, TRPV2, TSC22D1, TSC22D4, TSKU, TSPO, TUBB, TWIST2, UAP1L1, UBALD2, UBL4B, UBTD1, UNC5B, UST, VAMP1, VASN, VAT1, VGLL4, VIT, VPS37C, VSTM4, WASF2, WDR81, WIPI1, WNT7B, XDH, YPEL2, ZBTB46, ZC3H12A, ZC3H12C, ZC3HAV1L, ZDHHC1, ZDHHC23, ZFTRAF1, ZHX2, ZNF219, ZNF446, ZNF469, ZNF521, ZNF608, ZP4, ZSCAN2, ZSCAN23, ZSWIM4
